Paper: PMC11310415
Gene lists read by software from the paper's tables and supplementary files (Rummagene). Names were converted to human gene symbols, whatever the organism studied; row order is not kept.

Column: 41467_2024_50901_MOESM1_ESM.pdf-0-Protein_symbol
Genes (26): ARID2, ARNT, ATN1, BCL9L, BCORL1, CIC, CRTC2, DMAP1, EP300, HIVEP1, IL1A, JMJD1C, KDM3A, KMT2C, KMT2D, MAML1, MYBL2, NCOA3, QSER1, SMARCE1, SMTN, SUPT20H, TRPS1, YEATS2, ZFHX3, ZZZ3

Column: 41467_2024_50901_MOESM1_ESM.pdf-1-ARID1A
Genes (29): ARL6IP1, ASXL2, BCL9, CFAP20, EP400, EPC1, FOXK2, GSE1, GTF2A1, IRF2BP1, IRF2BP2, JUND, KHDC4, MAD1L1, MGA, MIDEAS, NCBP2, NCOA2, NCOA5, PCYT1A, POLDIP3, PRMT2IP, PSMB4, RAB10, RNF40, SAP130, SETD1B, SRSF2, UBR2

Column: 41467_2024_50901_MOESM1_ESM.pdf-3-SMTN
Genes (7): ARID2, CIC, EP300, EP400, GTF2A1, HIVEP1, SRSF2

Column: 41467_2024_50901_MOESM1_ESM.pdf-3-Unnamed_1
Genes (8): ATN1, IL1A, NCOA3, NCOA5, PCYT1A, POLDIP3, SAP130, UBR2

Column: 41467_2024_50901_MOESM1_ESM.pdf-3-Unnamed_2
Genes (6): CRTC2, JUND, KDM3A, KHDC4, MAML1, SETD1B
